Paper: PMC6537104
Gene lists read by software from the paper's tables and supplementary files (Rummagene). Names were converted to human gene symbols, whatever the organism studied; row order is not kept.

Column: v1.xml-Table_1-Gene_ID
Genes (28): PDCD7 SYF2 TIA1 FUBP3 HNRNPM SPTY2D1 KMT5A KAT5 MBNL1 RNF220 HNRNPF CLOCK FUBP1 KIF4A GTF2F1 ELAVL1 TFEB NCOR1 BACC1 RANGAP1 SMARCA1 CELF1 MYH10 NUP160 ZGRF1 TIAL1 CCNH PCF11
